Paper: PMC12672210
Source: Rummagene, which extracts columns of genes from supplementary tables. Genes are given as human symbols even where the study used another organism, and not in the table's order.

Column: CNS-31-e70676.nxml-TABLE_1-Name
Genes (21): ABL1, AKT1, ALB, CASP3, CDK4, DRD2, ESR1, ESR2, GAPDH, GSK3B, HIF1A, HSP90AA1, KDR, MAOA, MAOB, NFKB1, PPARG, PTGS2, SQSTM1, SRC, TNF
